Gene lists read by software from the paper's tables and supplementary files (Rummagene). Names were converted to human gene symbols, whatever the organism studied; row order is not kept.

Genes (5): EGF, FLT1, KDR, PDGFB, PGF
Column: v1.xml-Table_2-Unnamed_0

Paper: PMC4015630
